Paper: PMC6237914
Source: Rummagene, which extracts columns of genes from supplementary tables. Genes are given as human symbols even where the study used another organism, and not in the table's order.

Column: Table_3.XlSX-Sheet1-Unnamed_5
Caption: Between April 201**3**  Click here for additional data file
Genes (94): ABL1, ACTN4, AKT1, ALK, APC, ARID1A, ARID2, ATM, AXIN1, AXL, BAP1, BARD1, BCL2L11, BRAF, BRCA1, BRCA2, CCND1, CDK4, CDKN2A, CHEK2, CREBBP, CTNNB1, CUL3, DDR2, EGFR, ENO1, EP300, ERBB2, ERBB3, ERBB4, ESR1, EZH2, FBXW7, FGFR1, FGFR2, FGFR3, FGFR4, FLT3, FN1, GNAS, GOPC, HRAS, IDH1, IDH2, IGF1R, IL7R, JAK1, JAK2, JAK3, KEAP1, KIT, KRAS, MAP2K1, MAP2K4, MAP3K1, MAP3K4, MET, MTOR, MYC, MYCN, NF1, NFE2L2, NOTCH1, NOTCH2, NOTCH3, NRAS, NRG1, NT5C2, NTRK1, PALB2, PBRM1, PDGFRA, PDGFRB, PIK3CA, PIK3R1, PIK3R2, PTCH1, PTEN, RAD51C, RB1, RET, ROCK1, ROCK2, ROS1, SETBP1, SETD2, SMAD4, SMARCA4, SMO, STAT3, STK11, TP53, TSC1, VHL

Column: Table_4.XlSX-Sheet1-Unnamed_2
Caption: Click here for additional data file
Genes (10): CCND1, CD274, CDK4, EGFR, ERBB2, FGFR1, IGF1R, MDM2, MYC, NOTCH3

Column: fmed-05-00305.nxml--Subgroup
Caption: discrepancies were identified. Detailed data for genes with unmatched mutations are summarized in Table **2**  The number and the proportion of unmatched mutations between the expert panel and WfG (in genes with ≥2 pathogenic mutations detected by both analyses)NOTCH2SMARCA4SMAD4MAP3K1NRG1NOTCH3ERBB3EZH2EGFRFBXW7KITTP53NOTCH1RB1STK11PTCH1OthersTotal
Genes (28): ABL1, ALK, APC, ARID1A, ATM, BRCA1, BRCA2, CCND1, CD274, CDK4, EGFR, ERBB2, FGFR1, IGF1R, KRAS, MDM2, MYC, NOTCH1, NOTCH2, NOTCH3, PIK3CA, PTCH1, RET, ROS1, SETD2, STK11, TP53, TSC1

Column: fmed-05-00305.nxml--Gene_names
Genes (16): EGFR, ERBB3, EZH2, FBXW7, KIT, MAP3K1, NOTCH1, NOTCH2, NOTCH3, NRG1, PTCH1, RB1, SMAD4, SMARCA4, STK11, TP53

Column: Table_1.DOCX-0-Gene_list_of_NCC_oncopanel_ver_2
Caption: samples using an original oncogene panel (“NCC oncopanel,” ver. 2.0, containing 90 mutations/amplifications and **1**)  Click here for additional data file
Genes (32): ABL1, AKT1, AKT2, AKT3, ALK, APC, ARID1A, ARID2, ATM, AXIN1, BAP1, BARD1, BCL2L11, BRAF, BRCA1, BRCA2, CCND1, CDK4, CDKN2A, CHEK2, CREBBP, CTNNB1, CUL3, DDR2, EGFR, EP300, ERBB2, ERBB3, ERBB4, EZH2, FBXW7, FGFR1

Column: Table_1.DOCX-0-Gene_list_of_NCC_oncopanel_ver_2_1
Caption: samples using an original oncogene panel (“NCC oncopanel,” ver. 2.0, containing 90 mutations/amplifications and **1**)  Click here for additional data file
Genes (33): FGFR2, FGFR3, FGFR4, FLT3, HRAS, IDH1, IDH2, IGF1R, IGF2, IL7R, JAK1, JAK2, JAK3, KEAP1, KIT, KRAS, MAP2K1, MAP2K4, MAP3K1, MAP3K4, MDM2, MET, MTOR, MYC, MYCN, NF1, NFE2L2, NOTCH1, NOTCH2, NOTCH3, NRAS, NRG1, NT5C2

Column: Table_1.DOCX-0-Gene_list_of_NCC_oncopanel_ver_2_2
Caption: samples using an original oncogene panel (“NCC oncopanel,” ver. 2.0, containing 90 mutations/amplifications and **1**)  Click here for additional data file
Genes (24): PALB2, PBRM1, PDGFRA, PDGFRB, PIK3CA, PIK3R1, PTCH1, PTEN, RAC1, RAC2, RAD51C, RAF1, RB1, RET, ROS1, SETD2, SMAD4, SMARCA4, SMO, STAT3, STK11, TP53, TSC1, VHL

Column: Table_1.DOCX-0-Unnamed_3
Caption: samples using an original oncogene panel (“NCC oncopanel,” ver. 2.0, containing 90 mutations/amplifications and **1**)  Click here for additional data file
Genes (10): AKT3, ALK, BRAF, FGFR2, FGFR3, NOTCH1, NRG1, RAF1, RET, ROS1

Column: Table_1.DOCX-1-Gene_list_of_NCC_oncopanel_ver_3
Caption: samples using an original oncogene panel (“NCC oncopanel,” ver. 2.0, containing 90 mutations/amplifications and **1**)  Click here for additional data file
Genes (33): ABL1, ACTN4, AKT1, AKT2, AKT3, ALK, APC, ARID1A, ARID2, ATM, AXIN1, AXL, BAP1, BARD1, BCL2L11, BRAF, BRCA1, BRCA2, CCND1, CD274, CDK4, CDKN2A, CHEK2, CREBBP, CRKL, CTNNB1, CUL3, DDR2, EGFR, EP300, ERBB2, ERBB3, ERBB4

Column: Table_1.DOCX-1-Gene_list_of_NCC_oncopanel_ver_3_1
Caption: samples using an original oncogene panel (“NCC oncopanel,” ver. 2.0, containing 90 mutations/amplifications and **1**)  Click here for additional data file
Genes (35): EZH2, FBXW7, FGFR1, FGFR2, FGFR3, FGFR4, FLT3, GNAS, HRAS, IDH1, IDH2, IGF1R, IGF2, IL7R, JAK1, JAK2, JAK3, KEAP1, KIT, KRAS, MAP2K1, MAP2K4, MAP3K1, MAP3K4, MDM2, MDM4, MET, MTOR, MYC, MYCN, NF1, NFE2L2, NOTCH1, NOTCH2, NOTCH3

Column: Table_1.DOCX-1-Unnamed_2
Caption: samples using an original oncogene panel (“NCC oncopanel,” ver. 2.0, containing 90 mutations/amplifications and **1**)  Click here for additional data file
Genes (33): NRAS, NRG1, NT5C2, NTRK1, PALB2, PBRM1, PDGFRA, PDGFRB, PIK3CA, PIK3R1, PIK3R2, PTCH1, PTEN, RAC1, RAC2, RAD51C, RAF1, RB1, RET, RHOA, ROCK1, ROCK2, ROS1, SETBP1, SETD2, SMAD4, SMARCA4, SMO, STAT3, STK11, TP53, TSC1, VHL

Column: Table_1.DOCX-1-Unnamed_3
Caption: samples using an original oncogene panel (“NCC oncopanel,” ver. 2.0, containing 90 mutations/amplifications and **1**)  Click here for additional data file
Genes (14): AKT3, ALK, AXL, BRAF, EGFR, ERBB4, FGFR2, FGFR3, NOTCH1, NRG1, NTRK1, RAF1, RET, ROS1
